Paper: PMC12287348
Source: Rummagene, which extracts columns of genes from supplementary tables. Genes are given as human symbols even where the study used another organism, and not in the table's order.

Column: 41398_2025_3456_MOESM2_ESM.xlsx-Supplementary_Table_8-gene
Genes (115): ACHE, ADRA1A, ADRA1B, ADRA1D, ADRA2A, ADRA2B, ADRA2C, ADRB1, ANXA1, AOC3, BCHE, CALM1, CALY, CHRM1, CHRM2, CHRM3, CHRM4, CHRM5, CHRNA10, CHRNA2, CHRNA3, CHRNA4, CHRNA7, CHRNB2, CHRNB4, CNR1, CNR2, CYP2D6, DRD1, DRD2, DRD3, DRD4, DRD5, ESR1, GABBR1, GABBR2, GABRA1, GABRA2, GABRA3, GABRA4, GABRA5, GABRA6, GABRB1, GABRB2, GABRB3, GABRD, GABRE, GABRG1, GABRG2, GABRG3, GABRP, GABRQ, GABRR1, GABRR2, GABRR3, GRIN1, GRIN2A, GRIN2B, GRIN2C, GRIN2D, GRIN3A, GRIN3B, HRH1, HRH2, HRH4, HTR1A, HTR1B, HTR1D, HTR1E, HTR1F, HTR2A, HTR2B, HTR2C, HTR3A, HTR3B, HTR3C, HTR3D, HTR3E, HTR4, HTR5A, HTR6, HTR7, IMPA2, KCNH1, KCNH2, MPO, NEU2, NOS1, OPRD1, OPRK1, OPRM1, S100A4, SCN1A, SCN1B, SCN2A, SCN2B, SCN3A, SCN3B, SCN4A, SCN4B, SCN5A, SCN7A, SCN8A, SCN9A, SIGMAR1, SLC18A2, SLC6A1, SLC6A2, SLC6A3, SLC6A4, SV2A, TAAR1, TACR1, TOP2A, TSPO
